Paper: PMC12062085
Gene lists read by software from the paper's tables and supplementary files (Rummagene). Names were converted to human gene symbols, whatever the organism studied; row order is not kept.

Column: Table1.docx-2-Supplemental_Table_3_31_genes_related_to_cancer_immune_cycle_with_non-zero_coefficients_and_their_correlation_coefficients
Genes (31): ARG2, CCL1, CCL19, CCL5, CD160, CD247, CD27, CXCL12, CXCL16, CXCL5, CXCR2, EZH2, HSP90AA1, HSP90AB1, HSPA2, ICAM1, IFNA1, IL12A, IL12B, IL1A, IL1B, SLAMF6, SLAMF9, STAT1, TLR3, TLR5, TLR6, TLR9, TNFSF14, TNFSF4, TNFSF9
